Paper: PMC5055488
Source: Rummagene, which extracts columns of genes from supplementary tables. Genes are given as human symbols even where the study used another organism, and not in the table's order.

Column: 13238_2016_Article_306.nxml--Gene_symbol
Caption: one of the most highly conserved chromatin remodelers. Eight core subunits (Arp5, Arp8, TIP49a/b, Ies**2**)  Comparison of the results of the microarray-illumina and qPCRIlluminaBCCIPTNFRSF21BRMS1LRAF1RAB24RAB22AST7LPTTF1IP
Genes (7): BCCIP, BRMS1L, RAB22A, RAB24, RAF1, ST7L, TNFRSF21
